Paper: PMC12688172
Gene lists read by software from the paper's tables and supplementary files (Rummagene). Names were converted to human gene symbols, whatever the organism studied; row order is not kept.

Column: MOL2-19-3685-s001.docx-6-Gene_name
Genes (76): RPL10 RPL10A RPL11 RPL12 RPL13 RPL13A RPL14 RPL15 RPL17 RPL18 RPL18A RPL19 RPL21 RPL22 RPL23 RPL23A RPL24 RPL26 RPL27 RPL27A RPL28 RPL29 RPL3 RPL30 RPL31 RPL32 RPL34 RPL35 RPL35A RPL36 RPL36A RPL37 RPL37A RPL38 RPL39 RPL4 RPL41 RPL5 RPL6 RPL7 RPL7A RPL8 RPL9 RPLP0 RPLP1 RPLP2 RPS10 RPS11 RPS12 RPS13 RPS14 RPS15 RPS15A RPS16 RPS17 RPS18 RPS19 RPS2 RPS20 RPS21 RPS23 RPS24 RPS25 RPS26 RPS27 RPS27A RPS28 RPS29 RPS3 RPS3A RPS5 RPS6 RPS7 RPS8 RPS9 RPSA

Column: MOL2-19-3685-s002.xlsx-Table_S7-Unnamed_2
Genes (453): ABLIM1 ACAP1 ACSBG1 ACSS2 ACTR2 ACTR3 ADPGK AGO3 AIF1 AK3 AKAP13 ALDH2 ALOX5AP ANKRD12 ANKRD36 ANKRD36B ANKRD44 ANXA1 AP1M1 APBB1IP ARFGEF2 ARGLU1 ARHGAP15 ARHGAP17 ARHGAP25 ARHGAP30 ARHGAP4 ARHGAP9 ARHGEF3 ARID2 ARPC2 ARPC4 ATG12 ATM ATP2C1 ATP5MC2 ATP5PD ATP6V1C1 ATXN7 BANK1 BAZ1B BCAS3 BCL11A BIN2 BRD10 BRI3 CANX CAP1 CAPZA1 CARD11 CARD16 CBL CCDC88A CCDC88B CCM2 CD37 CD4 CD52 CD53 CD63 CD74 CDC5L CDV3 CDYL CELF2 CEP78 CHD5 CHMP1A CLEC18B CLEC2B CLK1 CLN8 CLTA CNNM2 CNOT6L COMMD7 CORO1A COTL1 CPM CRTAP CSF2RA CSF3R CSK CST7 CTSC CTSH CTSS CYBA CYBB CYFIP1 CYTH1 DDX56 DEK DENND3 DENND4B DENND6A DMXL2 DNAJB14 DNAJC13 DNM3 DOCK2 DOCK8 DTWD1 ECHDC1 EEF1B2 EFHD2 EGLN2 EIF2S3 EIF3E EIF4G1 EIF4G3 EMB ERAP1 ERICH1 ERMP1 ERP29 ESYT1 EVI2B EVI5 FAM78A FAU FBL FCGRT FCN1 FGR FLI1 FNBP1 FOS FOXP1 FPR1 FUS FYN GCA GLIPR1 GLRX GMFG GNAI3 GNB1 GNB4 GNLY GNPTAB GNS GPATCH8 GPCPD1 GPSM3 GRB10 GRK2 GRK3 GRK6 GRN GTF2B GYG1 HCST HECTD3 HINT1 HIPK1 HLA-DMA HLA-DMB HLA-DPA1 HLA-DRA HLA-DRB1 HLA-DRB5 HM13 HMGN2 HNRNPH1 HNRNPK HNRNPUL1 HSP90B1 HTT HYCC2 IKZF1 IL16 IL17RA IL2RG IL6R INPP4A IP6K2 IRAG2 IRAK4 ITCH ITGA4 ITGAL ITGB2 IVNS1ABP JAK1 KALRN KCNAB2 KCTD10 KCTD12 KDM3B KLF13 KLF9 KLHL36 KMT2E KPNB1 LAIR1 LAPTM5 LCP1 LDHB LDLRAD4 LEPROT LGALS9 LIMD2 LIPC LITAF LNPEP LRP1 LRRFIP1 LRRFIP2 LSP1 LUC7L LUC7L3 LY9 LYN LYZ MACROH2A1 MAP3K2 MAP3K5 MARCHF1 MAVS MBOAT7 MCL1 ME2 MIB2 MIIP MIS18BP1 MNDA MOB1A MPEG1 MS4A6A MSH6 MTMR10 MXD1 MYCBP2 MYO1F MYO5A MYSM1 N4BP2L2 NAA25 NADK2 NADSYN1 NBPF12 NCF2 NCF4 NDUFA6 NDUFB3 NDUFB8 NELFB NFATC1 NFATC2IP NFX1 NGLY1 NIBAN3 NIN NKTR NLRC5 NQO2 OGA OGFRL1 OGT OSBPL11 OSBPL3 PACS1 PAG1 PDCD4 PDPK1 PDS5A PECAM1 PFN1 PHB2 PHF3 PIGN PIK3R1 PITPNA PLAC8 PLCB2 PLIN2 PNISR PNMA1 PNN POGK POLK PPP3CA PPP6R3 PRKCB PRKDC PRKRIP1 PSTPIP1 PTK2B PTPN22 PTPRA PTPRC PTPRE RAB11FIP2 RAB8A RABGAP1 RAC2 RAP1GDS1 RAP2B RASSF2 RASSF4 RBM25 RBMS1 RCAN3 RCC2 RCSD1 RESF1 REV3L RHBDD1 RIF1 RIPOR2 RNF145 RNF149 RNF170 RNF220 RNF4 RNF41 ROCK1 RPL10 RPL10A RPL13 RPL14 RPL18A RPL22 RPL23 RPL32 RPL34 RPL35 RPL37 RPL5 RPL6 RPL7A RPL9 RPS11 RPS14 RPS18 RPS19 RPS2 RPS20 RPS25 RPS27A RPS29 RPS3 RPS6KA3 RPS8 RPS9 RREB1 RSRC1 S100A10 S100A8 S100A9 S100PBP SAMHD1 SCAPER SEL1L SELENOH SELL SELPLG SERPINB1 SETD2 SETX SF1 SF3B1 SFT2D1 SFT2D2 SFXN5 SH2B3 SLC11A1 SLC25A5 SLC9A7 SLTM SMAD4 SMC1A SMCHD1 SMG1 SMIM10L1 SMIM5 SMU1 SNRNP200 SNX1 SNX14 SON SORL1 SPCS3 SPEN SPN SREK1 SREK1IP1 SRGAP2B SRI SRRM1 SRSF11 ST6GAL1 STIM1 STK17B SUGP2 SYK SYNE2 TACC1 TAOK3 TAPBP TASOR TBC1D9B TBXAS1 TCOF1 TGFBR2 TM9SF2 TMC8 TMED4 TMED8 TMEM123 TMEM230 TMPO TMSB10 TMT1A TNFRSF14 TNFRSF1B TNIK TNRC6A TPD52L2 TPP1 TPT1 TRA2B TRAF3IP3 TRIM22 TRIM38 TRMT1 TSPO TTC3 TXNIP TYROBP UBE2G1 USF2 USP24 UXT VAMP8 VCAN VIM VPS13A VPS29 VPS53 WARS1 WDR82 ZBTB37 ZCCHC8 ZDHHC17 ZEB1 ZFYVE16 ZNF213 ZNF292 ZNF518A ZNG1C ZZZ3

Column: MOL2-19-3685-s002.xlsx-Table_S9-Unnamed_1
Genes (1623): ABCA1 ABCC1 ABHD2 ABI1 ABR ABRACL ACADVL ACAP1 ACAP2 ACO2 ACSL1 ACTB ACTG1 ACTR2 ACTR3 ADA2 ADAM10 ADAM17 ADAM8 ADAR ADCY7 ADGRE2 ADGRE5 ADIPOR1 ADPGK AFF4 AFTPH AGAP3 AGO2 AGTPBP1 AGTRAP AHNAK AHR AIF1 AKAP13 AKAP9 AKIRIN1 AKIRIN2 AKNA AKR1A1 ALDH1A2 ALDH2 ALDOA ALOX5 ALOX5AP AMPD2 ANAPC16 ANAPC2 ANKLE2 ANKRD10 ANKRD11 ANKRD12 ANKRD44 ANP32A ANXA1 ANXA11 ANXA5 ANXA7 AOAH AP1G1 AP1S2 AP2M1 AP2S1 AP3B1 AP3S1 APBB1IP APH1A APLP2 APMAP APOBEC3A APRT AQP9 ARAP1 ARF1 ARF3 ARF4 ARF5 ARFGAP3 ARFGEF1 ARGLU1 ARHGAP26 ARHGAP30 ARHGAP4 ARHGAP45 ARHGAP9 ARHGDIB ARHGEF1 ARHGEF6 ARID1B ARID4B ARID5A ARL5B ARL6IP5 ARL8B ARLN ARPC1B ARPC2 ARPC3 ARPC4 ARPC5 ARRB2 ASAH1 ATAD2B ATF4 ATF6 ATG16L2 ATG3 ATG7 ATP11B ATP13A3 ATP1A1 ATP1B3 ATP2B1 ATP2C1 ATP5F1B ATP5F1D ATP5F1E ATP5MC2 ATP5MC3 ATP5ME ATP5MF ATP5MG ATP5MJ ATP5PB ATP5PD ATP6AP2 ATP6V0B ATP6V0D1 ATP6V1B2 ATP6V1E1 ATP6V1F ATRX ATXN1 ATXN7 AUP1 AZIN1 B2M B4GALT1 B4GALT5 BABAM2 BACH1 BAG1 BANP BAX BAZ1A BAZ2A BAZ2B BCAP31 BCL10 BCL2A1 BCL3 BCL6 BCLAF1 BHLHE40 BID BIN2 BIN3 BIRC2 BIRC3 BLOC1S1 BLOC1S6 BNIP2 BNIP3L BOD1L1 BPTF BRD2 BRD4 BRD9 BRI3 BSDC1 BSG BST1 BST2 BTBD19 BTF3 BTG1 BTG2 BZW1 C11orf58 C1D C1orf162 C2orf68 C5AR1 C6orf62 C9orf72 C9orf78 CACUL1 CALM1 CALM2 CALM3 CALR CAMK1D CAMK2D CAMKK2 CANX CAP1 CAPG CAPN2 CAPNS1 CAPZA1 CAPZA2 CAPZB CARD16 CARD19 CARD8 CASP1 CASP4 CAST CAT CBX3 CBX6 CCAR2 CCDC12 CCDC69 CCDC88A CCDC9 CCDC97 CCL3 CCL3L3 CCL4 CCL4L2 CCND3 CCNI CCNL1 CCNY CCRL2 CCT5 CD14 CD164 CD300A CD300E CD300LB CD302 CD36 CD37 CD4 CD44 CD47 CD48 CD52 CD53 CD55 CD58 CD63 CD74 CD83 CDA CDC37 CDC42 CDC42EP3 CDC42SE1 CDC42SE2 CDK11B CDK5RAP3 CDKN1A CDKN2D CDS2 CDV3 CEBPB CELF1 CELF2 CENATAC CFD CFL1 CFLAR CFP CHD1 CHD3 CHD9 CHFR CHMP2A CHP1 CHST11 CIAO2A CIB1 CIITA CIMAP1B CIRBP CLCN7 CLEC12A CLEC4E CLEC7A CLIC1 CLIC4 CLK1 CMTM6 CNBP CNN2 CNOT1 CNOT2 CNOT6L CNPY3 COMMD6 COPA COPE COPS9 CORO1A CORO1B CORO1C COTL1 COX17 COX4I1 COX5B COX6B1 COX6C COX7A2 COX7C COXFA4L3 CPPED1 CPT1A CPVL CRCP CREBBP CRTC2 CS CSDE1 CSF2RA CSF2RB CSF3R CSGALNACT2 CSK CSNK1A1 CSNK1D CSNK1G2 CSNK2B CSRNP1 CST3 CSTA CTDSP1 CTNNB1 CTSB CTSH CTSS CTSZ CUL1 CUL5 CWC25 CXCL16 CXCL2 CXCL8 CXCR4 CYB561A3 CYB5R3 CYB5R4 CYBA CYBB CYLD CYRIA CYRIB CYTH1 CYTH4 CYTIP DAPK1 DAZAP2 DBI DBNL DCP1A DCTN3 DDX21 DDX39A DDX39B DDX3X DDX5 DDX6 DDX60L DECR1 DEF6 DEF8 DEK DENND3 DENND4A DENND4B DENND4C DENND5A DGKD DHRS7 DIAPH1 DIAPH2 DICER1 DMXL1 DMXL2 DNAJA1 DNAJB11 DNAJB14 DNAJB6 DNAJC3 DNM2 DOCK10 DOCK2 DOCK5 DOCK8 DOK2 DOT1L DPEP2 DPY30 DPYD DPYSL2 DRAM1 DUSP1 DUSP2 DUSP22 DYRK1A E2F3 EAF1 ECE1 EDEM1 EDF1 EEF1A1 EEF1B2 EEF1D EEF2 EFCAB14 EFHD2 EFR3A EGR1 EHD1 EIF1 EIF1AX EIF1B EIF2A EIF2S3 EIF2S3B EIF3A EIF3C EIF3E EIF3F EIF3G EIF3H EIF3K EIF3L EIF4B EIF4E EIF4EBP1 EIF4G2 EIF4H EIF5 EIF5A EIF5AL1 ELF1 ELF2 ELF4 ELOB ELOVL5 EMB EML4 EMP3 ENO1 ENTPD4 ENY2 EP300 EPS15 ERAP2 ERBIN ERH ERICH1 ERP29 ERP44 ETF1 ETS2 ETV3 ETV6 EVI2A EVI2B EVL EWSR1 EZR FAM107B FAM133B FAU FBP1 FBXL5 FBXO7 FBXW7 FCER1G FCGR2A FCGRT FCN1 FERMT3 FFAR2 FGD2 FGL2 FGR FKBP1A FKBP1C FKBP5 FKBP8 FLII FLNA FLOT1 FLOT2 FMNL1 FNBP1 FNDC3B FNIP1 FOS FOSB FOSL2 FOXN3 FOXO3 FOXP1 FPR1 FTH1 FTL FUBP1 FUS FXYD5 FYB1 FYN FYRD1 G0S2 GAA GAB2 GABARAPL1 GABARAPL2 GADD45B GAPDH GAPVD1 GAS7 GATAD2A GBP1 GBP2 GCA GCH1 GDI2 GGA1 GGNBP2 GHITM GLIPR1 GLIPR2 GLRX GLS GLUL GMFG GNA13 GNAI2 GNAI3 GNAQ GNB2 GNG2 GNG5 GNPTAB GPATCH2L GPBP1 GPBP1L1 GPCPD1 GPR108 GPR132 GPR183 GPSM3 GPX1 GPX4 GRB2 GRINA GRK2 GRK6 GRN GSAP GSTK1 GSTO1 GSTP1 GTF3A GUCD1 H2AZ1 H3-3A H3-3B H3-5 HAVCR2 HCK HCLS1 HCST HDAC4 HDLBP HECA HECTD1 HELZ HERC3 HERPUD1 HEXB HFE HGS HIF1A HIPK2 HK1 HK3 HLA-A HLA-B HLA-C HLA-DMA HLA-DPA1 HLA-DQB1 HLA-DRA HLA-DRB1 HLA-DRB5 HLA-E HLA-F HLA-G HM13 HMGB1 HMGN2 HMGN3 HNRNPA0 HNRNPA1 HNRNPA1L3 HNRNPA2B1 HNRNPA3 HNRNPC HNRNPD HNRNPDL HNRNPH1 HNRNPH2 HNRNPH3 HNRNPK HNRNPL HNRNPM HNRNPR HNRNPU HNRNPUL1 HP1BP3 HPS1 HSD17B11 HSPA5 HSPA8 HTT HYCC2 ICAM1 ICAM3 ID2 IDH3B IDS IER2 IER3 IER5 IFIH1 IFITM2 IFNAR2 IFNGR1 IFNGR2 IFRD1 IGSF6 IKBKB IKZF1 IL10RA IL10RB IL16 IL17RA IL1B IL1RN IL4R IL6R IL6ST ILF3 ING3 INPP5D IQGAP1 IQSEC1 IRAG2 IRAK2 IRAK3 IRF1 IRF2BP2 IRF8 IRGQ IRS2 IST1 ITCH ITGA4 ITGAL ITGAX ITGB1 ITGB2 ITM2B ITPK1 ITPRID2 ITPRIP ITSN2 IVNS1ABP JAK1 JAML JARID2 JMJD1C JMJD6 JUN JUNB JUND KBTBD2 KCNAB2 KDM1B KDM4C KDM5A KDM6B KHDRBS1 KLF10 KLF2 KLF6 KLF7 KMT2C KMT2E KPNA4 KPNB1 KRAS KRT10 KXD1 KYNU LAIR1 LAMTOR1 LAMTOR2 LAMTOR3 LAMTOR4 LAMTOR5 LAP3 LAPTM4A LAPTM5 LAT2 LBR LCOR LCP1 LCP2 LDHA LENG8 LEPROTL1 LGALS1 LGALS2 LGALS3 LGALS8 LGALS9 LILRA2 LILRA5 LILRA6 LILRB1 LILRB2 LILRB3 LILRB4 LIMD2 LIPA LITAF LONRF1 LPCAT1 LPGAT1 LPIN1 LPXN LRPAP1 LRRC59 LRRFIP1 LRRFIP2 LRRK2 LSM14A LSM4 LSM8 LSP1 LST1 LTA4H LTAP1 LY6E LY86 LY96 LYN LYRM2 LYST LYZ M6PR MACROH2A1 MAF1 MAGT1 MAN2B1 MANBA MAP1LC3B MAP1LC3B2 MAP2K3 MAP3K11 MAP3K2 MAP3K8 MAPK1IP1L MAPK6 MAPKAPK3 MAPRE1 MARCHF6 MARCHF7 MARCKS MBNL1 MBOAT7 MBP MBTPS1 MCL1 MCRIP1 MCRS1 MCTP1 MDM4 MECP2 MED13L MED28 MED4 MEF2A MFSD1 MGAT1 MICAL1 MIDEAS MIEN1 MIS18BP1 MLF2 MNDA MOB1A MOB3A MORF4L1 MPDU1 MPEG1 MPP1 MRFAP1 MRPL54 MRTFA MS4A6A MS4A7 MSL3 MSN MT-CO3 MTCH1 MTF1 MTHFD2 MTMR14 MVP MX2 MXD1 MYADM MYCBP2 MYD88 MYH9 MYL12A MYL12B MYL6 MYO15B MYO1F MYO1G MYO9B N4BP2L2 NAA15 NAAA NABP1 NACA2 NADK NADSYN1 NAGK NAMPT NAP1L1 NAPG NBEAL2 NBN NBPF10 NBPF14 NBPF19 NCF1 NCF2 NCF4 NCKAP1L NCOA3 NCOA4 NCOR1 NCOR2 NCSTN NDUFA1 NDUFA12 NDUFA2 NDUFB11 NDUFB9 NDUFS7 NEDD8 NEDD9 NFAT5 NFATC1 NFE2L2 NFKB1 NFKB2 NFKBIA NFKBID NFKBIZ NFX1 NHERF1 NIN NINJ1 NIPBL NKTR NLRC5 NLRP1 NLRP3 NMI NOD2 NONO NOP10 NOP53 NOTCH2 NPIPB5 NPM1 NR1H2 NR3C1 NR4A2 NT5C2 NUCLEOLIN NUMB NUP214 NUP58 NUP98 OASL OAZ1 OAZ2 OGA OGDH OGT ORAI2 OS9 OSER1 OST4 OSTF1 OTUB1 OTUD1 OXA1L OXSR1 P2RX4 P2RX7 PABPC1 PABPC3 PABPC4 PACSIN2 PAIP2 PAK2 PAN3 PAPOLA PARP14 PARP4 PARVG PATL1 PBRM1 PCBP1 PCBP2 PCF11 PCGF3 PCGF5 PCMT1 PCNP PCNX1 PDCD10 PDCD4 PDCD5 PDCD6 PDCD6IP PDE4B PDXK PEA15 PECAM1 PELI1 PER1 PET100 PFDN5 PFKFB3 PFN1 PGAM1 PGK1 PHACTR1 PHB2 PHC3 PHF20 PIAS1 PICALM PIEZO1 PIGA PIK3AP1 PIK3CD PIK3R5 PILRA PIM1 PIM3 PJA2 PKN2 PLAC8 PLAUR PLBD1 PLCB2 PLD3 PLEK PLEKHB2 PLEKHG2 PLEKHM2 PLIN2 PLIN3 PLK3 PLOD3 PLP2 PLXNC1 PMAIP1 PNISR PNPLA8 PNRC1 PNRC2 POLR1D POLR2A POLR2G POMP POU2F2 PPIB PPIF PPIP5K2 PPP1CA PPP1CB PPP1R12A PPP1R12C PPP1R15A PPP1R15B PPP1R18 PPP2CA PPP2R5C PPP3CA PPP3R1 PPP4R2 PPP4R3B PPP6C PPP6R1 PPP6R3 PPT1 PRDM1 PRDX5 PRDX6 PRELID1 PREX1 PRKAA1 PRKAR1A PRKCB PRKD3 PRMT2IP PRP4K PRPF3 PRPF38B PRR13 PRRC2C PSAP PSEN1 PSMA4 PSMA6 PSMA7 PSMB1 PSMB10 PSMB3 PSMB4 PSMB7 PSMB8 PSMD4 PSMD8 PSME1 PSME2 PSTPIP2 PTAFR PTBP1 PTBP3 PTEN PTGER2 PTGS2 PTK2B PTMA PTP4A1 PTP4A2 PTPN1 PTPN18 PTPN2 PTPN6 PTPRC PTPRE PTTG1IP PUF60 PXN PYCARD PYGL QKI QRICH1 QSOX1 R3HDM4 RAB1A RAB24 RAB2A RAB31 RAB3D RAB5C RAB7A RAB8A RAB8B RABGAP1L RAC1 RAC2 RACK1 RAD21 RAF1 RALGDS RALY RANBP2 RAP1A RAP1B RAP2C RAPGEF1 RASA3 RASGEF1B RASSF2 RASSF5 RB1CC1 RBM17 RBM25 RBM3 RBM33 RBM38 RBM39 RBM47 RBM5 RBM6 RBM8A RBMS1 RBMX RBMXL1 RBX1 RCOR1 REL RELA RELB RELT RESF1 RGS1 RGS19 RGS2 RHBDF2 RHOA RHOG RHOQ RICTOR RIF1 RIGI RILPL2 RIN2 RIN3 RIOK3 RIPK2 RIPOR2 RLIM RNASET2 RNF10 RNF13 RNF130 RNF141 RNF144B RNF145 RNF149 RNF166 RNF167 RNF19B RNF213 RNF44 RNFT1 RNH1 RNPEPL1 ROCK1 RPL10 RPL10A RPL11 RPL12 RPL13 RPL13A RPL14 RPL15 RPL18 RPL19 RPL21 RPL23A RPL24 RPL26 RPL27 RPL27A RPL28 RPL29 RPL3 RPL30 RPL31 RPL34 RPL36AL RPL37 RPL38 RPL4 RPL41 RPL5 RPL6 RPL7 RPL7A RPL8 RPL9 RPLP1 RPLP2 RPN1 RPS10 RPS11 RPS12 RPS13 RPS14 RPS15 RPS16 RPS17 RPS19 RPS2 RPS20 RPS21 RPS24 RPS25 RPS26 RPS27 RPS27A RPS27L RPS28 RPS29 RPS3 RPS3A RPS4X RPS5 RPS6 RPS7 RPS8 RPS9 RPSA RPSA2 RREB1 RSL1D1 RSRC2 RTN4 RXRA RYBP S100A10 S100A12 S100A4 S100A6 S100A8 S100A9 SAMHD1 SAMSN1 SAP18 SAR1A SARAF SASH3 SAT1 SCAF11 SCAF8 SDCBP SDF4 SDHB SDHD SEC11A SEC14L1 SEC61A1 SEC62 SELENOF SELENOH SELENOK SELENOT SELL SELPLG SEMA4D SEPTIN7 SEPTIN9 SERBP1 SERF2 SERINC1 SERINC3 SERP1 SERPINA1 SERPINB1 SERPINB8 SERPINB9 SET SF1 SF3A1 SF3B1 SF3B2 SF3B5 SF3B6 SFPQ SFT2D1 SFT2D2 SGK1 SH2B3 SH3BGRL SH3BGRL3 SH3BP2 SH3GLB1 SH3KBP1 SHKBP1 SHOC2 SIGLEC10 SIGLEC14 SIRAL2 SIRPA SIRPB1 SIVA1 SKIL SLA SLC11A1 SLC16A3 SLC16A6 SLC20A1 SLC25A3 SLC25A37 SLC25A6 SLC2A3 SLC2A6 SLC35E1 SLC3A2 SLC43A2 SLC43A3 SLC66A2 SLC6A6 SLC7A5 SLC7A7 SLC9A8 SLCO3A1 SLU7 SMAD3 SMAP2 SMARCA4 SMARCC1 SMCO4 SMG1 SMU1 SNAP23 SNRNP200 SNRPA1 SNRPB SNRPD2 SNRPD3 SNRPG SNW1 SNX10 SNX2 SNX3 SNX9 SOCS3 SOD2 SON SORL1 SOS2 SP100 SP110 SPAG9 SPCS3 SPG21 SPHK1 SPI1 SPTLC2 SQOR SRA1 SRGN SRI SRP14 SRPRA SRRM1 SRRM2 SRSF10 SRSF11 SRSF2 SRSF3 SRSF4 SRSF5 SRSF6 SRSF7 SRSF9 SSH2 SSU72 ST3GAL1 STAB1 STAG2 STARD4 STARD7 STAT1 STAT2 STAT3 STAT6 STIM1 STK10 STK17B STRAP STRN4 STT3B STX11 STXBP2 SUB1 SULT1A1 SUMO1 SUMO2 SUMO3 SUN2 SUSD1 SUSD6 SVIL SYK SYNGR2 TACC1 TAF7 TAGAP TAGLN2 TALDO1 TANK TAOK3 TAP1 TAPBP TARDBP TAX1BP1 TBC1D1 TBCA TBCB TBK1 TBXAS1 TCERG1 TCF25 TCIRG1 TCOF1 TENT2 TET2 TFG TGFB1 TGFBI TGOLN2 THEMIS2 THRAP3 TIAL1 TICAM1 TIMM8B TIMP1 TIPARP TKT TLE3 TLE4 TLE5 TLN1 TLR2 TLR4 TM9SF4 TMA7 TMBIM1 TMBIM4 TMBIM6 TMC6 TMED10 TMED2 TMED5 TMEM123 TMEM127 TMEM131 TMEM131L TMEM154 TMEM219 TMEM258 TMEM50A TMEM59 TMSB10 TMSB4X TNF TNFAIP2 TNFAIP3 TNFAIP8 TNFRSF10B TNFRSF14 TNFRSF1B TNFSF13B TNIP1 TNRC18 TNRC6B TOM1 TOMM22 TOMM7 TOP1 TOR3A TP53INP2 TPD52L2 TPI1 TPM3 TPM4 TPP1 TPP2 TPR TPRA1 TPT1 TRA2A TRA2B TRABD TRAF1 TRAF3 TRAM1 TRAPPC1 TREM1 TRIB1 TRIM33 TRIM56 TRIP12 TRIR TRMO TRPC4AP TSC22D2 TSC22D3 TSC22D4 TSG101 TSPAN14 TSPO TTLL3 TTYH3 TUBA1A TUBA1B TUBA1C TUBB TUBGCP2 TUG1 TUT7 TWF2 TXNIP TYMP TYROBP U2SURP UBA52 UBAP2L UBB UBC UBE2B UBE2D1 UBE2D2 UBE2D3 UBE2E1 UBE2J1 UBE2L3 UBE2L6 UBE2R2 UBE2V2 UBL5 UBL7 UBN1 UBXN1 UBXN11 UFM1 UIMC1 UPF2 UPP1 UQCR11 USF3 USP15 USP16 USP3 USP34 USP36 USP4 USP48 USP9X UTRN VAMP2 VAMP5 VAMP8 VAPA VASP VCAN VCPKMT VIM VMP1 VOPP1 VPS13B VPS13C VPS28 VPS51 VRK2 VSIR WAC WARS1 WAS WASF2 WASHC2A WASHC4 WBP11 WDFY1 WDR1 WDR11 WDR45B WDR82 WIPF1 WNK1 WSB1 WTAP XBP1 XRCC6 XRN1 YBX1 YME1L1 YPEL5 YTHDC1 YTHDF3 YWHAB YWHAQ YWHAZ ZBTB21 ZBTB43 ZC3H12A ZC3H15 ZC3HAV1 ZDHHC17 ZDHHC20 ZDHHC3 ZEB2 ZFAND2A ZFAND3 ZFAND5 ZFAND6 ZFC3H1 ZFP36 ZFP36L1 ZFP36L2 ZFX ZMIZ1 ZMIZ2 ZMYM2 ZNF207 ZNF267 ZNF292 ZNF385A ZNF394 ZNF638 ZNF655 ZNF706 ZNF800 ZNFX1 ZNG1B ZSWIM6 ZYX
